Paper: PMC5862949
Source: Rummagene, which extracts columns of genes from supplementary tables. Genes are given as human symbols even where the study used another organism, and not in the table's order.

Column: 41467_2018_3556_MOESM10_ESM.xlsx-Supplementary_Data_File_7-Unnamed_1
Caption: as DHX9, HDAC2, MRPL13, DPYD, NUP153, and HSPA1L (see Fig. 5a, Supplementary Data File **7**)  Supplementary Data 7
Genes (184): ABCC11, ABHD14B, ABRACL, ACADL, ACOT1, ACOT2, ACOT6, AFG2B, AFMID, AFTPH, AKAP10, AKAP8L, APBA1, ARAF, ARAP3, ARFGAP1, ARFIP2, ARHGEF12, ARMC9, ASF1B, B3GAT2, BAG4, BID, BLK, BLTP3B, BOLA2, BPGM, C1QBP, CD33, CDK20, CEP250, CHAF1B, CHTF18, CILK1, CLASP2, CNPY2, COL5A2, CPSF1, CPSF7, CRB1, CRYL1, CSTF2T, CTSA, CWF19L1, DCXR, DDX39A, DHX9, DICER1, DLGAP4, DLST, DPH6, DPPA4, DPYD, EHBP1, EIF2B4, ELMO2, EML2, ETHE1, FAM120A, FAM120B, FAM184B, FGFR1, FGFR2, FGFR4, FHOD1, FOCAD, FOXO3, FYN, GABPA, GGA3, GIT2, GLI2, GORASP2, GPN3, GTSE1, HAGH, HCK, HDAC2, HEXA, HIKESHI, HIRIP3, HNRNPH1, HPCAL1, HSPA1L, IFIT2, IFT25, IFT27, INTS3, IRF2BPL, IRS2, IWS1, KIF4A, KRT71, KTI12, KTN1, LACTB2, LARP1, LCK, LEO1, LMF1, LMNB2, LRCH1, LRRFIP2, LSM12, LSM14A, LYN, MAK, MAP3K7, MAPK13, MARK2, MASTL, ME2, MRPL13, MTCL1, MTCL3, MYO1F, NAA30, NAV1, NEFH, NMD3, NTAN1, NUMB, NUP107, NUP153, NUTF2, OSBPL3, PCNT, PDPK1, PGK2, PNPO, POGLUT3, PPIH, PPIL4, PRMT8, PYCARD, QPRT, RABGGTA, RAD50, RANBP10, RBM3, RELCH, RNF40, RPL22, RPS18, SAMD9L, SBF1, SDC4, SEC14L1, SHROOM1, SLC5A4, SMG8, SOWAHC, SP140L, SRGAP2, STARD13, SUMF2, SYMPK, TANC1, TBC1D4, TLN2, TNIP1, TNS1, TRAFD1, TRIM32, TRNAU1AP, TTC27, TUBB8, TUBGCP6, UBAP2, UPF2, URI1, USP32, VPS35L, WASHC1, WDFY3, WDR41, WDR73, WWC2, XAB2, YES1, YTHDF1, ZCCHC12, ZNF185, ZNF445
